Paper: PMC10746527 (part 2 of 4)
Source: Rummagene, which extracts columns of genes from supplementary tables. Genes are given as human symbols even where the study used another organism, and not in the table's order.

Column: mmc2.xlsx-GFP_Proteins-List_of_proteins_identified_in_the_biological_replicate_of_GFP-EVs; mmc2.xlsx-GFP_Venn_diagram-Unnamed_2
Caption: Supplemental Table 1
Genes (955): STMN1 SLC3A2 ACP1 SNF8 RASA3 PGM1 IMPA1 FMNL1 NME1-NME2 OXSR1 ITGB7 ANP32E TPI1 SCAMP2 GMFG SLC30A1 ARPC5L SND1 PABPC1 ASNS MTA2 ITGB3 DPY30 HBA1 TAOK3 APRT PSMD1 ITGAL FIS1 ITGB2 COPB2 LAMP2 CD47 ACTR3 CHMP4B PPP2R1A BUB3 NPW SUB1 NHERF2 PTPRCAP RAB8B SRSF6 DNM2 PRPF19 RPL32 RPS12 SMPDL3B ITGA4 RPL3 INF2 AGRN DDX39A EHD1 ETAA1 SPTAN1 RAB7A SERINC5 RO60 CD48 TSPAN2 PTMA ARHGDIA MYO1C TRAT1 TPP2 PDCD10 LTA4H PRPS1 DAG1 COPA LGALS1 PCBP2 DDX46 SLC13A4 KRT6B RANBP1 PRKAA1 ANK1 ITM2C RHOF PSMA1 RUVBL2 RAB5C DBN1 PLEK SORT1 FLOT2 GART ANXA5 RAB1B THOC2 ARPC1A PLXNB2 CSNK1G3 RHOA SDF4 SUPT16H SLC1A4 CC2D1A CALM2 DCP1A PAK2 UBASH3A F11R SEC13 FLNA GPSM3 DTX1 CD28 YES1 RAD23B GTF2I HNRNPK TLN1 MOB1B EIF3E SLC16A7 TBC1D15 ARL1 ICAM1 GLO1 DDX3X IPO5 BOLA2 PRKDC PGLS DDX17 AHCYL2 RAP2A REXO4 JAM3 CAPN6 SRI TSPAN15 SCAMP3 MINK1 PCMT1 SRSF3 PELI2 RSU1 RPL22 RPL8 TBC1D10A ABI2 IGSF3 PDCD6IP LAMC1 HSP90AA1 BROX OLA1 SLC43A3 GNG2 TPM4 CDC123 CHD4 TUBB VPS28 C16orf54 SPTBN1 GNB1 PLSCR3 PRDX5 UCHL3 ITGB1 SLC7A1 VCL YWHAE CD5 PRKCB NUTF2 CLIC1 VIM SSB PKP4 ACTG1 ACO1 CDK6 PFN1 ERBIN MATR3 ABI3 EDIL3 LDLR EEF1E1 PSMC4 CCT8 MCM6 LDHA DCUN1D1 KPNA2 IQGAP1 RAP1A DPYSL2 H2AC14 DYNC1H1 STK24 H2AC6 ILK DGCR8 PACSIN2 CSNK2A1 USP14 NONO SLC2A14 PDZD11 PRDX1 CD53 VAT1 AHNAK SLC39A14 RPS10 TNFAIP3 PRMT5 PCNA EPB41L2 HNRNPL RAB14 ACTA1 SLC38A2 RPLP2 TMED10 RPL35 SF3B3 RPL6 RPL5 COBLL1 CCT6A HNRNPA3 CYFIP2 FERMT2 RNH1 CCT7 CD2AP ANXA7 NRAS SF3B5 SLC12A7 UBE2C COPB1 EHD3 DSG1 PRDX2 GALK1 SNRPF TNFRSF1A GRK6 HNRNPU ADH5 MCM3 ITCH EIF5AL1 COPG1 PAICS TMC6 ACLY CSRP1 EEF2 SLC7A5 HEBP1 TGFB1 WDR82 ALDOC CCT3 RPS26 HLA-A SNRPE EIF4A1 TSPAN4 EIF4G2 PDHA2 DNAJA1 PLXND1 GNB2 TIMP1 VPS37A DIP2A NOTCH2 STS PCYT1B PSMD12 RAP2B PSMD14 ABRACL KIDINS220 ATP6V1A IQGAP2 PPA1 SNRPD1 GLG1 EFR3A RACK1 LIMS1 ZDHHC5 EPRS1 NARS1 SEPTIN7 RPL29 HSPA1B CLEC1B RPL10 RBM39 DNAJA2 RPS4X MYH9 NEDD4 ZFP36L1 RPS6 PLXNA1 PTPRF ARHGAP45 GLRX3 PNP HNRNPA1 GNG11 UNC45A PSMD13 ATP1B1 AARS1 PLEKHB2 GNAI3 CYFIP1 CAB39 ARF4 GGT1 CD44 RAB2A CHORDC1 CORO1C CD99 BAG2 RPL10A TPRN OSTF1 ELOC RPL12 PSME2 TRIM25 SRGN RPS8 RAP2C DSTN FHL1 AASDHPPT EFNB1 TUBA1B PGD TSPAN5 UBA1 RAP1GDS1 GRB2 CD4 TAOK1 TNPO3 SRP72 DNAJC13 ILF2 TUBB8 ACSL4 STX4 DLG1 BCR RALA PPP2R2A DDX1 BSG SYNCRIP SNAP23 ELMO1 RBBP4 DARS1 PEF1 LGALS9 SLA CSNK2B GNG5 SKP1 GAK RPS14 MACROH2A1 ICAM2 VPS35 UBE2L3 CD226 DHX15 TMSB4X TCP11L2 LYN SMC2 CD37 ARF5 ARPC1B FMNL3 SLC39A10 LIME1 HSP90AB1 RPL7 APEH RAB5B UTRN NHERF1 CALR ADAM10 FLVCR1 CD63 RNASE4 ANXA11 CSNK2A2 NUDC PPP1CA KIF23 RPL27A TNIP1 HYOU1 TMOD3 SDCBP2 ABI1 IMPDH2 ARPC4 DBNL CNDP2 FAM168B LDHB TRA2B RPS7 SLC38A5 CLTB PAFAH1B3 ANXA6 EEF1D DDX21 GRK2 ENO1 PARP1 FMNL2 RPS9 CNP CLEC4A STOM YWHAZ RPL17 PPIA PSMD3 TM9SF2 CARM1 WASF2 CROCC TAF7L PRPF40A RPS2 PTK7 RP2 RPL13A CACYBP CAND1 HNRNPH3 JUP STXBP3 AHCY HSPA8 NRXN3 NCAPD2 RPS17 LMNB1 FUS MYL6 KIF11 CXCR4 YWHAH CD38 GNAI2 ITGA6 TUBB4B TSPAN7 H2BC21 CXADR RPLP0 ANXA1 NOP56 IGLL1 GNA15 IPO9 ARPC3 PKN1 IGSF8 PPP1R16B LRRC1 UBASH3B CAP1 DHX9 GNA14 ATL3 RASA1 NAPA WARS1 AP2M1 PSMA7 RPL19 SVIP EIF2S3 ABCC4 SLC44A1 UPF1 SMIM24 PHGDH RAP1B NSF KPNB1 SRSF11 MFGE8 SCRIB RDX ALCAM C12orf75 TTI1 PAFAH1B2 EIF3M TOR3A UBE2D2 HNRNPH1 EDC4 HNRNPF SYNGR2 MTHFD1 LNPEP SRP9 RETN LCP1 MSN YWHAG TRIM28 ACTN1 CPNE1 SDCBP RGS19 RPA3 MCM7 MIF PSMD11 VCP GDI2 PTPRA TFRC VPS37B PKM FASN STIP1 TBC1D10B BANF1 AIMP1 NIBAN2 FARSA MCM4 GOLGA7 THBS4 PRKAR1A CADPS2 IARS1 ARHGDIB RPL15 RNPS1 TUBA3C ZAP70 LIMD1 ATP2B4 RAB3D CAPZB RPLP1 SLC4A7 GNAQ CCT5 PAG1 TSPAN14 PEPD SF3B1 M6PR CD81 CNN2 MVB12B NUDT5 MAP4K4 PSMC6 TTC7B TGFB1I1 ACOT7 SLC2A1 SH3BGRL WDR20 AP2A2 HSPA4 CAPG LAMP1 CCNY UBE2M CCAR2 ARHGAP31 GFPT1 FLOT1 TGFBR1 VPS36 RPL13 G6PD ATP1B3 SLC19A1 NAP1L4 SEPTIN1 EPB41 RPL23 PTPRC UFM1 FKBP4 WASF1 CD244 GPC2 MAPRE2 FLII TAGLN2 ARPC2 PRDX6 STXBP2 MME HLA-B NSUN2 DMBT1 BBS9 PACSIN3 MDH1 SRSF1 SLIT1 RASA2 RPS24 FMC1-LUC7L2 TWF1 RPL9 ATIC CEP55 HNRNPD RPS5 TNIK FSCN1 SNRNP200 RFTN1 TMEM109 CMPK1 GPI VAMP3 ATP1A3 ITGA5 RHOH CHP1 EVC XPO5 EHD4 CHMP4A NECTIN1 PDIA6 ITGB6 SMN2 GSTP1 CD7 CYRIB FAM3C ADAM9 MITD1 CD55 VTA1 CSE1L PRPF8 PDHA1 MVB12A H3C1 DDX5 SPN PSAT1 GCN1 IFITM2 IL2RG GPA33 H2AC20 RNF149 RPL14 ITM2B PTPRK EIF5 TSG101 IST1 STX6 CTNNB1 SNRNP70 U2AF1L4 RACGAP1 DNAJB1 ZC3HAV1 EFTUD2 MAP2K1 HNRNPM DDAH1 RAB8A CD82 EEF1G PSMC5 CAD SLC12A2 ARRDC1 PCBP1 EPB41L5 LARS1 PARK7 TOM1 ABCE1 H4C1 VPS29 GNA13 HNRNPA2B1 ITGA2B APOC3 RHOG RARS1 GALNT2 RAB27B PPP1CB PGAM1 ATP1A1 JPT1 ARCN1 ABCF1 ALDOA TCP1 CTPS1 RPL18 GNB4 CAPN5 RPSA S100A11 ICAM3 AP2B1 WDR1 EMB BCAT1 CIB1 YWHAQ RAB35 MBLAC2 ABCC1 RAB22A SNRPN CDC37 ACTBL2 LYPLA1 CFL1 C12orf57 CLTA VARS1 FAM234A FN1 CSK TNFAIP8 CAPZA1 YARS1 ANXA2 PTTG1IP TRIM23 SELL XRCC6 STK10 PGK1 SCAMP4 VPS25 PELP1 DIP2B BRK1 PI4KA GP1BB NPEPPS TNFRSF8 SH3BGRL3 ACTN4 NFKB1 ESYT1 RAB21 CHMP6 NOTCH1 NEDD4L SLC16A1 CORO1A ARHGEF2 DKC1 PABPC4 DPP6 CLTC TSC22D4 PTP4A2 PSMC3 FARSB ESD EGFL7 HUWE1 NAP1L1 TTYH3 TOP1 NUCLEOLIN MYO1G RAN SRGAP2 EIF4G1 COPS3 HLA-C PDCD6 S100A10 CDK5 CHMP1A TARS1 AGTRAP RUVBL1 PFAS HHIP PFKP HSPH1 VPS4B NAPG EXOC2 NCKAP1 CCT4 RAB11B ARF1 PEBP1 H3C15 MARCKSL1 TUBA4A ARF6 SFPQ NF2 ST13 PSMD5 CD59 HSPA5 TTLL12 MPP1 EIF3B AIMP2 PSMD10 SCAMP1 PZP MYH10 INCENP ACTB ZDHHC20 RPS27 CAPZA2 ARL6IP5 RAC2 EZR CLIC4 RPL11 RPL21 GEMIN5 TBC1D10C CHMP5 TKT YWHAB LCK SRSF7 PSMC2 CAPNS1 RPL18A STMN2 DAB1 CHST11 PFDN5 HSPG2 RPL7A PLEKHO1 CDC42SE2 TOP2B MAPK1IP1L CDK2 RPS27A ATP11C CDC42 SRSF2 MCM2 IPO4 PSMD2 AP2A1 PPP5C RAB10 PURA RIPOR2 RPL30 NCAPG PSMA5 ITGA2 RTN4RL2 PSMD7 KIF5B DOCK2 RPS3 IGF2R PARD3 CAT SLC1A5 PA2G4 B2M COTL1 EIF6 TXN POLR2H PTPN6 RASAL3 HNRNPC UBE2N EIF2S1 MICALL1 PNMA2 NCKAP1L VPS37C H3-3B ITK RRM1 CCT2 RPL24 GNL1 ACTR1A PLPBP H2AZ2 DEF6 SSRP1 ADGB NPM1 USP5 RAB1A COL1A1 XRCC5 GAPDH RIC8A DDX19A FMOD RPS3A CD320 ITGA3 PSMC1 RPL28 EIF5B FABP5 NCKIPSD RAC1 RGN TSPAN9 GLIPR2 SIT1 VANGL1 CD6 PIP4K2A RPL4 PPP1CC

Column: mmc2.xlsx-GFP_Proteins-Unnamed_2; mmc2.xlsx-GFP_Venn_diagram-Unnamed_5
Caption: Supplemental Table 1
Genes (979): RPS27 PAFAH1B2 FAM168B VPS37B RAB11B CCT3 SSB ATP11C XRCC6 RAG2 NAPA SLC13A4 ELOC GOT1 TTYH3 GNAQ NEDD4 UBE2L3 MASP1 SLC38A5 DNAJB1 RASA3 MVB12A S100A6 FLNA TAOK1 COPB1 GFPT1 RFC4 ARF1 EIF2S3 CLIC1 PDHA1 PCBP2 H2AC20 TGFBR1 EPB41L5 AHCY ACLY YWHAE OLA1 KIDINS220 HBA1 JAM3 RPL7 FAM3C SMPDL3B TNPO3 MYL6 CEP55 PGLS MTHFD1 ITGB7 ABCF1 SLC30A1 WDR82 SYNGR2 CD37 PKN1 SRSF1 CDK5 ARPC1A RPL8 TGFB1 SRGN EPB41L2 HEBP1 CORO1A YWHAH ACACA CD59 ZC3HAV1 ACSL4 ADH5 SEPTIN1 PGAM1 FARSA CSNK2A1 MPP1 DLG1 TUBB DDAH1 VAMP2 GNB4 CCT2 GOLGA7 PAICS EIF5 MYO1C ZDHHC5 RPLP2 CAPG DTX1 PTPRC TOP1 IL2RG LGALS1 ARHGDIA ARHGDIB STOM SORT1 LARS1 EHD4 SNRPN GNB1 DHX15 MCM7 GSTP1 PACSIN2 RUVBL1 RAP2C ATP2B1 HNRNPA1 LNPEP YARS1 VTA1 PLXNA1 STMN2 AP2M1 NOTCH1 RPS26 SLC1A4 VCP AHNAK EIF3M CCT4 PZP RGN ANXA5 PDCD6 ACTR3 VPS25 CLTC TFRC CD320 NEDD4L CXCR4 MCM6 NCAPD2 TAF7L RPL15 HSP90AB1 KPNA2 ANXA1 TNFRSF1A POLR2H TNIK RAP2B ANXA2 RPL35 BUB3 GNA14 DAAM1 UBE2M PRMT5 VIM PTTG1IP FMNL2 CAND1 RAC2 C12orf75 EXOC2 AASDHPPT IQGAP1 TSPAN14 PKP4 NAPG ANK1 PCMT1 ARPC4 FHL1 EIF5B SLC44A1 PURA GRK2 CHP1 ACTR1A HNRNPU VANGL1 NAP1L1 RPL13A NPW PRKAR1A RDX RPS27A EEF1E1 RPL3 NONO DGCR8 ARPC5L RPLP1 CD99 ITGA2 IPO4 RPL6 MOB3A MSH6 DDX5 PTP4A2 CYRIB EXOC4 H4C1 VPS4B DDX1 PIP4K2A HYOU1 ECPAS UBASH3A EIF3F SND1 RPL7A C16orf54 H3-3B RAP1B GNG11 CCNY STS MATR3 APEH B2M H3C1 CCT5 MINK1 SLC16A7 RAB4B PFN1 RPS5 PSMC6 PDHA2 SLC43A3 RPS12 CD63 HNRNPK NFKB1 MSN BBS9 MCM4 CDK6 RPS2 TBC1D10C PSMA5 EIF4A1 PRDX2 GLIPR2 RHOG ITGB1 HNRNPA2B1 RIPOR2 UBE2C ACTN4 SCAMP4 MYH10 RBBP4 STMN1 CHORDC1 SSRP1 GGT1 ZDHHC20 DIP2A P3H1 PTMA CHST11 CD6 NARS1 GTF2I PPA1 KPNB1 RHOF RAB5C SRP68 PAFAH1B3 PRPF40A EFR3A ATP5F1B BRK1 CACYBP PRKACB DBN1 ITM2C SCAMP2 RNPS1 NHERF2 TTI1 FABP5 SRP72 ZAP70 ARF6 F11R CADPS2 CIB1 ITGB3 PFKP CTPS1 NAP1L4 HNRNPM CCAR2 SMG7 SELL GNAI2 ITGA2B PRDX6 CLTB YWHAQ PACSIN3 PRKDC MFGE8 APRT RPS3 TSPAN7 WDR1 NCKAP1 STK10 PABPC1 ATIC EIF2S1 ACTG1 ADGB TNFRSF8 ITGB2 GEMIN5 TAGLN2 ABRACL MACROH2A1 GNB2 RRM1 TKTL1 RAB11A SH3BGRL SLC7A1 FN1 FLOT2 IST1 VAT1 RAB10 EDIL3 PLSCR3 AIMP2 ANXA11 ABCC4 ENO1 DNAJA1 WASF2 RAB35 PLEKHB2 FASN PSMC4 PSMC3 TPI1 ALDH16A1 CD2AP TSPAN5 ELMO1 LAMP2 FLVCR1 NOP56 NCAPG TUBB8 ALCAM GALK1 PI4KA THBS4 CUL3 C12orf57 NTN1 CD28 NUDC PGD TUBA4A VPS29 UBE2N LAMC1 COTL1 WDR20 GNG5 MTA2 FKBP4 PLPBP TLN1 KIF5B CAPN6 ALDOC ETAA1 CC2D1A DDX21 BCR RPL5 RACGAP1 FMNL3 RPL30 ACO1 ITGAL PDCD10 DPYSL2 IGSF8 NF2 IPO9 CAD AURKB RPL10A RPL22 CAPZB KIF11 TUBB4B TBC1D15 RPA3 SDF4 HNRNPH1 CDC123 CSNK2B PCBP1 CD44 IFITM2 SCAMP1 TRIM25 YWHAG CFL1 CALM2 EPRS1 YWHAZ CDC42SE2 TOM1 FMOD SLC12A2 H3C15 RASA2 RIC8A RPL19 ARPC1B RAB5B SIT1 ACP1 EWSR1 MICALL1 GLG1 LIME1 UPF1 PPP1R16B JPT1 PTPN6 RALA DDT MDH1 ARCN1 DARS1 PHGDH CROCC SUB1 EZR TCP11L2 RPL10 CSE1L CLEC4A CYFIP1 LCP1 EIF3B CD38 YES1 DAB1 PDIA6 PLXND1 CHMP4B PTK7 PABPC4 HNRNPD UBA1 ATP2B4 NCKAP1L LIMD1 RPS24 PPP1CC ABI1 VPS36 EGFL7 INCENP CSK FUS ITCH ILK PRPS1 UTRN CORO1C NPEPPS BCAT1 ACTB DCTPP1 G6PD PRPF8 TMED10 CHMP1A TOR3A VPS37C GP1BB MAP2K1 SRSF6 TWF1 SLC39A10 LAMP1 DNM2 ATP1A1 PARP1 SRSF2 RPL14 BANF1 YWHAB PSMD10 RPL32 TSG101 SPTBN1 SNRPE SLC38A2 FLOT1 RNH1 MYO1G VAMP3 RAP1A RAB7A ARRDC1 DIP2B ST13 EFHD2 PSMD11 BZW2 RAP2A SEPTIN7 SNRNP200 TSPAN15 SERBP1 RAB27B SRI S100A11 FXR1 COBLL1 ARF5 RO60 PAG1 CDC42 LYN PRDX1 HSPA1B EHD1 PSMD12 FMC1-LUC7L2 ESYT1 PELP1 SNRPD2 SLA GLO1 RPL12 RPS10 MME LMNB1 SF3B5 GCN1 PPP1CB CLTA SERINC5 DNPEP PARD3 PDZD11 ITGA4 RPL18 VASN CD48 TRIM23 RPL18A LDLR H2AC14 PNP PEPD RPL23 BSG CCT6A SNRPD3 APOC3 USP14 CD55 EFTUD2 RASAL3 GNG2 HLA-A H2AZ2 HSPA4 CMPK1 SPTAN1 CLIC4 RPS4X AGRN RBM39 RPL21 GMFG PPP2R1A ACTN1 ITGA5 CALR ADAM10 RPLP0 NECTIN1 DMBT1 ARF4 PCYT1B ILF2 COPB2 ITK GAK CD53 RGS19 SLC19A1 AGTRAP GNL1 GPI PTPRCAP ACTBL2 RAB8A NME1-NME2 CD7 EEF2 MOB1B IGSF3 IGF2R USP5 SNF8 TMSB4X DDX39A NPM1 KIF23 RPS7 MAPK1IP1L RPL13 PSMA4 MAP4K4 CAT SF3B3 TARDBP CNN2 HSPH1 STK24 TOP2B EHD3 DEK COPA PSMD3 SLC3A2 GRK6 LTA4H PSME2 SRP9 CNP CHMP4A RACK1 SLC16A1 TRA2B AHCYL2 RUVBL2 GRWD1 GDI2 EIF3E ABI2 PGK1 PPP2R2A OXSR1 F2RL3 ACOT7 CDC37 CHMP6 RAD23B HLA-C TMEM109 MYH9 RPL24 ARPC2 PTPRF LDHA PPP1CA TAOK3 SLIT1 ITGA6 RPS3A TM9SF4 LRRC1 GAR1 DCP1A MVB12B PEF1 THOC2 HNRNPR DSTN RASA1 PSMD7 GNA13 NSF ALDOA SNRNP70 SCRIB EIF4G1 TARS1 EMB TNFAIP8 RPS8 PNMA2 EPB41 CD81 FIS1 CLN5 RAB8B VPS35 PEBP1 NHERF1 UNC45A RPS14 TNFAIP3 PSAT1 TPM4 M6PR AP2B1 SRSF11 DOCK2 WARS1 TUBA1B HNRNPA3 RPL27A HNRNPH3 CAPZA1 CCT7 RP2 PRKCB RAP1GDS1 PLEK ATP1B3 TSC22D4 DHX9 PLXNB2 GAPDH RPS17 ITGB6 ABCC1 TMOD3 H2BC21 PA2G4 DEUP1 TXN DPP6 HHIP SFPQ ZFP36L1 TRAT1 CD82 NOTCH2 U2SURP RPS6 GNA15 PRKAA1 EIF4G2 SPN ICAM2 CSNK1G3 PPIA PSMA7 ASNS SNAP23 CHD4 TKT MAPK14 ERBIN PSMA1 CAPN5 HSPA8 RPL28 SYNCRIP TGFB1I1 TMC6 SVIP FAM234A CAPZA2 NUCLEOLIN SRSF3 PRDX5 SLC4A7 RPL4 CEP192 STXBP2 RAB1A CTNNB1 DDX3X LIMS1 RARS1 TRA2A HSPG2 DNAJC13 RHOA GRB2 NRXN3 SNRPF CCT8 FMNL1 CHMP5 EIF5AL1 VPS28 TNIP1 SLC12A7 LGALS9 PSAP PAK2 TM9SF2 PTPRK ITGA3 LDHB ACTA1 PSMC5 ATP6V1A DYNC1H1 PFAS RPL9 STXBP3 VARS1 SUPT16H LCK PTPRA RPL11 CNDP2 SLC1A5 GART CD47 TIMP1 SH3BGRL3 CAB39 MAGED2 RSL1D1 RFTN1 STX4 DKC1 PSMD14 GNAI3 CSRP1 CD4 SLC39A14 IARS1 EIF6 SCAMP3 NSUN2 NCKIPSD DDX46 TSPAN2 RAB3D S100A10 TTLL12 MAPRE2 ARHGAP45 CAPN1 CYFIP2 TBC1D10B RNF149 XRCC5 ABCE1 RSU1 MIF SF3B1 DIAPH1 NIBAN2 EEF1G RPL17 ARL6IP5 LYPLA1 CXADR CAPNS1 ANXA7 HLA-B PSMD1 PCNA MCM3 SNRPD1 MCM2 SDCBP CD226 SDCBP2 HSP90AA1 COPG1 HSPA5 TBC1D10A TSPAN9 AARS1 AP2A2 TPP2 NRAS IMPDH2 IPO5 CSNK2A2 SRSF7 PGM1 PKM DNAJA2 BAG2 PLEKHO1 NRXN1 EFNB1 RAB1B ARHGAP31 OSTF1 RAB14 RPSA COPS3 RAN GOLM2 THEMIS TCP1 EDC4 DAG1 WASF1 TSPAN4 RHOH ANP32E IQGAP2 TRIM28 ESD HNRNPC UBASH3B NOP58 VCL PSMC1 EIF3C CARM1 DEF6 SLC2A1 AP2A1 STIP1 NUTF2 MARCKSL1 ITM2B PSMD13 RTN4RL2 CLEC1B RETN RAC1 SLC7A5 RAB2A U2AF1L4 ICAM3 PELI2 DDX17 SRRM2 FERMT2 COL1A1 EVC H2AC6 SMN2 CDK2 PSMC2 BROX FSCN1 DAZAP1 PDCD6IP DPY30 STX6 TUBA3C MDN1 CD5 IGLL1 XPO5 HUWE1 ANXA6 ICAM1 PSMD2 CPNE1 CAP1 MTNAP1 DBNL VPS37A GALNT2 ABI3 GPA33 RPL29 MBLAC2 UBE2D2 SRGAP2 RPS9 KRT6B AIMP1 ARPC3 REXO4 PSMD5

Column: mmc2.xlsx-GFP_Proteins-Unnamed_4; mmc2.xlsx-GFP_Venn_diagram-Unnamed_8
Caption: Supplemental Table 1
Genes (958): NCKAP1L GFPT1 GRB2 RAB21 GNB1 TM9SF2 MYH10 EIF4G1 RNF149 HNRNPH1 VTA1 SRI ITGB7 COTL1 RALA RPS3 ACOT7 B2M SLC13A4 RPL28 CC2D1A PELP1 PDZD11 CSNK2B APOC3 IMPDH2 IQGAP2 TSPAN9 CAPZB EHD1 CCT4 EHD4 COPG1 PA2G4 RPLP1 SUB1 HBA1 HLA-A VPS36 TCP11L2 RPLP0 G6PD ABRACL MDH1 EFNB1 CCT5 ACTB BAG2 IGF2R ARPC4 EIF4A1 CCT3 COL1A1 PLSCR3 CSE1L RPS2 RSU1 RAP1B VPS37C EPB41 PTPN6 LIMS1 UFM1 INF2 CHMP1A DBNL PRMT5 PGLS PTPRA NUTF2 FUS GLO1 MAPK14 IST1 TNFRSF1A THOC2 DSTN EIF3B ARHGAP31 SLC39A14 RASA2 EIF6 SH3BGRL3 NAP1L1 GNG11 SNAP23 GALNT2 CD2AP NEDD4L EMB CD38 CD28 PLEKHO1 IFITM2 RIPOR1 TFRC PELI2 NSF RPS3A SLC7A1 SH3BGRL MSH6 RPL24 H2AC6 ATIC PPIA ARF6 RETN DDX3X TBC1D10C PFDN5 PTP4A2 FKBP4 CDC123 COPB1 U2AF1L4 FAM234A TUBB4B OLA1 HNRNPA3 EIF3E AGTRAP ITGA2B MAP4K4 C12orf75 TXN ABI1 NRAS COBLL1 GMFG MYO1C LCK TPRN ITK CPNE1 TMC6 SSRP1 PRPF8 GNG5 ABCC4 NPEPPS SLC38A2 YARS1 TPP2 DNPEP PGAM1 STS CD55 SLC12A2 MICALL1 CD37 CLTA AHCYL2 ARCN1 BCR GLIPR2 SNRPD1 SEPTIN7 PARK7 VPS28 ARPC3 AIMP2 WDR1 DCUN1D1 TCP1 DAB1 EIF5B TNIP1 DDX5 M6PR RHOC HUWE1 EIF3M PSMD12 BUB3 NRXN1 PLPBP SLC16A7 CHMP4B RAB27B EEF1E1 TAF7L GDI2 CSK TSPAN5 SLC3A2 CCT8 BCAT1 PSME2 FAM168B ANXA6 ATP1A3 CLTC FIS1 CARM1 ECPAS PNMA2 DHX15 EIF3F IPO4 DMBT1 RAB2A ITM2C SUPT16H EPRS1 FGG ADAM10 NHERF2 SCAMP2 CAND1 TAOK1 WASF2 SMPDL3B SNF8 PSMC3 EIF2S3 NPW ANXA2 CYFIP1 CALR RAP2A GAPDH RPS8 RPSA RPL12 HSPH1 YWHAZ SF3B1 CDK2 C16orf54 ARHGDIB GPI NOTCH1 RAB22A ARL6IP5 PFKP TWF1 ITGA3 MARCKSL1 DDX46 BZW2 NAPA DPYSL2 CNP PTK7 KIF5B SELL ITGAL EDIL3 LDHB SYNCRIP MCM2 NAP1L4 DEF6 RAB1A NF2 RSL1D1 PEF1 NUCLEOLIN TNFAIP3 FSCN1 LYPLA1 GRK6 KIF20A XRCC5 RAG2 RNH1 STX6 AHCY HNRNPR CMPK1 CAPN6 CD59 PRKCB GNA13 EFTUD2 MAPRE2 PTGES3 ACTN4 SIT1 FARSA ABI2 ACSL4 STMN1 ARHGEF2 ETAA1 PLEK PPP1CC LMNB1 UNC45A CCT2 PABPC1 ST13 RAD23B GPA33 TWF2 EZR DIP2A ITGB6 NUDC PRDX1 TUBA1B TNFRSF10B DDX21 CD244 DPP6 PTMA PSAT1 BOLA2 EIF5 PLEKHB2 THBS4 CFL1 HSPA8 UBA1 AP2A2 LCP1 RAB11B GNA15 TOP2B UPF1 CCT6A ARHGDIA SRGAP2 ZC3HAV1 THEMIS ANXA5 SMIM24 ANXA1 PRDX6 TGFB1I1 HNRNPA2B1 RPS9 HYOU1 CHORDC1 TNFRSF8 ABCC1 RPL10A ARL1 PSMA1 ABI3 TINAGL1 ASNS HSPA4 CD226 FABP5 TSPAN2 TSPAN14 STXBP2 EIF5AL1 CLIC4 ATP6V1A PAICS RPS27A BBS9 GNB4 SERINC5 FMC1-LUC7L2 PFN1 CD7 S100A11 RPL27A GTF2I ANK1 VPS37B H3-3B YWHAH SRP72 ACTA1 RPS6 PIP4K2A FMNL2 DDAH1 EIF4G2 BRK1 ADAM9 IGSF8 C12orf57 ANP32E PARD3 VANGL1 STK39 H3C15 RPS5 CAT ANLN RACGAP1 RIPOR2 SCAMP4 CD53 RAB7A RHOF ABCE1 PAFAH1B3 HHIP DCP1A ITCH CAP1 COPB2 F2RL3 CEP55 CORO1C AP2B1 TUBB8 SNRPN F11R CLEC1B ALDH16A1 SLC38A5 UBE2L3 JPT1 SLC12A7 SPN RPL22 FLOT1 PREP TSG101 PCMT1 SDCBP SNRPE CSRP1 SNRNP70 H3C1 AHNAK PSMC2 H2AC14 PSMA7 PDHA1 RARS1 RPL7A TNPO3 RPL21 DAZAP1 MYH9 NOP56 OSTF1 KRT6B SPTBN1 SLC44A1 SLC30A1 ICAM2 TGFB1 LIMD1 ITGB1 RAB5B GAK KIF23 CCNY OXSR1 TM9SF4 TIMP1 RPL18 CCAR2 TUBB PTPRCAP LGALS1 ELMO1 CD99 LRRC1 SVIP ARPC2 PNP CIB1 MCM7 NARS1 PTPRK PAK2 TPI1 PRDX5 TAOK3 PAG1 CORO1A CHST11 HNRNPD CALM2 YWHAE RPL30 TKT TARS1 DTX1 FLNA MIF RAN RPS12 GCN1 RBM39 DLG1 BSG MSN PCBP2 SLC1A5 PLXNB2 AIMP1 CSNK2A2 GART AKT1 HNRNPK ERBIN CAPZA1 STK10 MYL6 TPM4 LARS1 CD4 SFPQ ARF5 ADGB LAMP1 IGSF3 RPS26 CLIC1 NEDD4 FHL1 JAM3 DNAJB1 LGALS9 SRSF6 RDX GOLGA7 SRSF7 PPP1R16B LAMC1 MINK1 TPM3 KIDINS220 ATP1B3 DDT PPP5C GNAI2 TRIM28 SLC2A14 SYNGR2 RPS7 GOT1 ACTR3 ILF2 NCAPD2 HNRNPU SF3B3 RBBP4 NAPG DARS1 ITGA2 HNRNPH3 TBC1D15 DHX9 MTHFD1 YES1 ACP1 HNRNPM DNM2 WASF1 MYO1G RHBDF2 RPL10 SRSF2 ABCF1 NRXN3 ICAM3 TUBA4A SCAMP3 FN1 TUBA3C RPL4 FMNL1 PACSIN3 RHOH SORT1 PI4KA RAB1B DAG1 SF3B5 RAB11FIP1 YWHAG MTNAP1 MATR3 IL2RG VIM RAB35 PSMD3 TNFAIP8 PHGDH CNN2 FMNL3 PRKAR1A COPS3 EPB41L2 UBASH3B CYRIB RHOG MCM4 ALDOA CAPG FGA GLG1 RPL9 ADH5 RANBP1 CHP1 PTTG1IP TAGLN2 NCAPG GPC2 PSMA5 CDC42 CXCR4 CAPNS1 KPNB1 ITGA6 NECTIN1 TMED10 TGFBR1 IARS1 CLEC4A CADPS2 SNRNP200 SLC7A5 TMSB4X H2AZ2 CD82 ACTR2 SRP9 RPS10 CYFIP2 PDIA6 ALDOC PFAS ACTG1 RRM1 RASA3 EHD3 ITGB2 EVC CDC37 REXO4 TTYH3 RO60 EFR3A HSPA5 DDX1 FERMT2 HSP90AB1 DDX19A CTNNB1 PSMD1 EDC4 IMPA1 CD44 AASDHPPT SRSF1 RPL8 STXBP3 LIME1 CACYBP GNG2 RAP2B ATP11C ARHGAP30 TSPAN7 SND1 RPL17 HLA-C PKP4 MBLAC2 RPL23 GGT1 PEBP1 PSMC4 RAP1GDS1 MTA2 GLRX3 PSMD5 ATP5F1B ARPC5L LYN FASN SRSF3 IGLL1 MYO18A CDK6 PSMC1 SDCBP2 RFC4 CSNK2A1 RGS19 NPM1 CAPZA2 CD5 NIBAN2 PSMD11 H4C1 RAC1 TSC22D4 GNAQ VPS29 EFHD2 UTRN DBN1 RUVBL1 PRDX2 SPTAN1 CDC42SE2 RPL13A RPL32 DYNC1H1 PLXND1 UBE2C GPSM3 JUP H2AC20 TLN1 PSMD7 ALCAM RASA1 CHMP4A PSMD8 PPP2R1A MPZL1 ITM2B PRKDC ARHGAP45 RAB10 UBASH3A PPP2R2A ATP2B4 TSPAN15 ZDHHC5 ARF1 SLC2A1 RPS24 VAMP3 SMN2 PDCD6 UBE2M VPS25 MME LDHA EXOC2 PSMD14 ATP1A1 RAB8A EEF2 S100A10 CAPN1 FARSB AP2M1 PDHA2 TOM1 HNRNPA1 RACK1 RPL18A ACTN1 PALM2AKAP2 ARF4 ANXA11 PSAP RPL19 NCKAP1 CD320 STIP1 WARS1 APEH MVB12B CTPS1 FGB XRCC6 BROX PTPRF STMN2 RPL15 ZFP36L1 MOB1B TBC1D10B SLC43A3 PCYT1B UBE2D2 PGD ARPC1B RPA3 HSPG2 PAFAH1B2 WDR20 NME1-NME2 CHMP6 S100A6 RPL5 PSMC5 MFGE8 DAAM1 RAP1A ITGA5 RAP2C STOM YWHAB PURA CDK5 AGRN CSNK1G3 GALK1 CAB39 RPL29 DNAJA1 PACSIN2 DPY30 VCL RPS4X PARP1 RIC8A TOP1 NDE1 ATP2B1 RAB3D PGK1 SLC39A10 SLIT1 TTC7B CCT7 MACROH2A1 RPL7 RAB4B MVB12A GSTP1 RPL14 PSMD13 DDX39A VPS4B VAT1 ZDHHC20 TRAT1 VCP TRIM23 HSPA1B INCENP ESD SCAMP1 GNB2 NSUN2 PARVB RPL3 FLOT2 PDCD10 ITGB3 SLC16A1 RUVBL2 TARDBP GNAI3 PKM APRT LAMP2 YWHAQ CAD SLC19A1 GRK2 VAMP2 ANXA7 SRGN VPS37A IPO5 RASAL3 EEF1D RPL6 DGCR8 MASP1 RAB14 RPL13 UCHL3 PSMD2 ACTR1A RPLP2 SLC1A4 MITD1 CD81 PLXNA1 DOCK2 ITGA4 EPB41L5 PTPRC NHERF1 SRSF11 CAPN5 SLC4A7 ACO1 ACLY ESYT1 PZP CNDP2 HNRNPC RFTN1 CD6 CLTB ELOC PRKAA1 COPA DNAJA2 IQGAP1 STK24 AARS1 TRA2A SCRIB USP5 PSMC6 NDRG3 CD47 GNA14 MCM3 LNPEP ICAM1 EEF1G PKN1 MPP1 ILK PPP1CA TRIM25 SNRPF ARPC1A TMOD3 STX4 GNL1 GP1BB PPP1CB DIP2B PCBP1 NOTCH2 MAPK1IP1L ENO1 DDX17 EFNB2 RTN4RL2 PPA1 RAC2 CD48 TNIK HSP90AA1 VPS35 SEPTIN1 RHOA CHMP5 ZAP70 RPL11 MOB3A HLA-B CROCC ARRDC1 TMEM109 RPS27 DNAJC13 BANF1 RAB8B TBC1D10A UBE2N HEBP1 PRPS1 FLVCR1 PCNA RAB5C PDCD6IP H2BC21 NUDT5

Column: mmc2.xlsx-GFP_Proteins-Unnamed_6; mmc2.xlsx-GFP_Venn_diagram-Unnamed_11
Caption: Supplemental Table 1
Genes (1047): ITGAL CCT5 FARSB ZC3HAV1 THEMIS MIF NOTCH2 TUBA4A PTPRK RPA3 CDC42SE2 KIF23 ATP5F1B PSMA4 DAAM1 DIAPH1 SRI ABCE1 RAP2B PSMD3 RACK1 SEPTIN7 TNFAIP3 MCM2 UBE2M FMOD IGSF8 PSMD12 CAT ARL1 NCAPD2 ILK DPP6 TSPAN2 GFPT1 PPP2R2A RNASE4 TM9SF4 PCBP1 CAPZA1 RHBDF2 RIPOR2 RNPS1 RPL17 RPL32 SIT1 IARS1 RPL27A MAP2K1 GLO1 PSMC1 ITGB1 LARS1 CD38 CLN5 SLC4A7 SLC16A7 CUL3 GNB1 SLC12A7 AKT1 PFAS ITGA2 PSMC4 PAFAH1B3 SF3B1 CFL1 HBA1 PCBP2 SLC1A5 DDX21 EZR GRK2 RPL7 PTPN6 CDK6 RHOC EEF2 CAPZA2 EEF1G TNIP1 DAZAP1 CD63 BBS9 CD4 ESYT1 PSMD7 VAT1 RBBP4 TPP2 CSK SNRPD3 PACSIN2 MYO1C CCT7 PRPF8 NFKB1 SF3B3 EPRS1 NPW HSPH1 TSPAN5 ANXA7 DSG1 SNRPD1 DGCR8 PPP5C ATP11C PZP SNRPF SF3B5 SNAP23 FMNL3 ARHGAP31 SLC1A4 ITM2C RPL30 RAB5C H2AC6 ACTG1 KIF11 ATP2B1 DDX46 CMPK1 SLC13A4 ARF1 THOC2 TFRC S100A11 ARCN1 XRCC5 PLSCR3 GNG2 H3-3B COBLL1 FGB TRA2B DLG1 FLOT2 HLA-B EHD3 U2AF1L4 RPL23 PLEKHB2 CARM1 PDHA1 RPS6 PTGES3 FMNL2 NAPA RSL1D1 LRRC1 DPY30 HNRNPL COTL1 DBN1 ARPC3 ELMO1 DARS1 PRDX6 ARHGAP45 FLOT1 DEF6 GGT1 EIF2S3 TTC7B TM9SF2 RAB11FIP1 LTA4H ARF4 CDK2 PGAM1 WASF2 TTI1 YWHAG SMIM24 PSMD5 PSMC5 EEF1E1 ZDHHC20 OSTF1 JPT1 CC2D1A SLC39A14 ITGB3 PAK2 YWHAZ RPL13A OXSR1 AHNAK SH3BGRL3 NCAPG MTHFD1 PLEKHO1 ANXA11 FLII CSRP1 EIF6 CSE1L RPS7 GPSM3 UBA1 NOP58 CD59 VPS29 REXO4 FARSA PSMC2 CPNE1 GLIPR2 BZW2 RAB7A SPN P3H1 CCT2 CSNK1G3 WASF1 RPS5 STMN1 STXBP2 DIP2A PRPS1 NUDC SLC16A1 COPS3 ENO1 RGS19 UBE2L3 UNC45A MICALL1 RAB2A EPB41L5 RAB5B RPL13 BCR PPIA PABPC1 TMSB4X VPS37B BCAT1 PKN1 RPS10 MAPK14 STK24 CLEC1B IGF2R RPL10A ANP32E SNRPE EIF3F MOB3A ABCC4 CD226 TTYH3 RPL18A HNRNPC IST1 FABP5 NHERF1 SNF8 EDC4 MAGED2 PLXND1 RAC1 TSPAN15 SORT1 IPO4 SRSF6 ATP1A3 RAB35 RHOF PAG1 IPO9 ICAM2 TRIM28 MYL6 DNAJA2 RPS14 RAB4B RALA ANXA1 ACTN1 TAGLN2 VAMP3 MCM7 ICAM1 EGFL7 TSPAN9 SRP72 CADPS2 BROX TSG101 YWHAB GMFG PPP1CA LIMS1 LCP1 PEF1 SLC12A2 NDE1 EHD4 ST13 EVC PRKAA1 HSP90AA1 DCP1A RPS4X CCAR2 SND1 RETN CD44 PEBP1 PTPRCAP TOM1 EIF3B STMN2 TXN TAOK3 DNAJA1 GOLM2 PCMT1 COPA TWF2 UCHL3 NPM1 MVB12A VCP RACGAP1 SCAMP2 APRT FAM3C CYFIP2 DPYSL2 RFTN1 RPL8 VIM TSPAN14 ZAP70 NONO RUVBL2 PRDX2 NAPG RPL21 MTA2 PSMD8 SMN2 NRXN3 PPP1CC SRP9 OLA1 RNH1 CALM2 RHOH ANXA2 TNPO3 GALNT2 ACTR1A CNN2 CAPN5 PCNA CD320 TPI1 FXR1 RPL12 KPNB1 TAOK1 EIF3E MYH9 SLC38A2 ADH5 HHIP NF2 CCT6A CTPS1 FAM234A SSB CAPN1 TINAGL1 UPF1 RARS1 DAG1 C16orf54 RPL15 SLC7A5 RPL18 ACO1 LIME1 RANBP1 UBE2C RAB10 APOC3 CEP55 PRPF19 ACTB ITGA2B ACTN4 COPB1 VTA1 ATP2B4 MVB12B ANXA6 PIP4K2A EDIL3 DHX9 CLTA PTTG1IP CAD ETAA1 MPZL1 MYO18A MYO1G CD82 MSH6 TTLL12 CD7 UFM1 H2AC14 PEPD PPP1R16B TBC1D10C VASN F11R VPS4B CD47 HNRNPA2B1 STK10 RAP1A FGG PHGDH SLC39A10 RPL14 HUWE1 CSNK2B SH3BGRL RPL29 ACLY PRDX5 RUVBL1 ELOC GART PA2G4 RPS8 CCT4 GAK TUBA1B GTF2I SCAMP4 RPLP1 DKC1 CLTB CAP1 PSMD1 SRGN EMB ALDOA VPS36 CD6 FMC1-LUC7L2 GRK6 GPC2 RPS12 ABCF1 PGM1 GALK1 NUTF2 SLIT1 TBC1D10B FLVCR1 PPA1 ITM2B GLRX3 SDCBP RPL10 LYN RPL35 ARHGDIA PNP HSPA1B PARK7 HSPA8 TBC1D10A ALDH16A1 EFHD2 RAB11B USP14 XRCC6 GNA14 RIPOR1 TMOD3 HLA-C CAB39 PNMA2 CSNK2A2 PSMA7 H2BC21 ZDHHC5 FASN GNA13 SNRPD2 RPS24 ARRDC1 G6PD TOP1 COPB2 SMC2 NEDD4 SPTAN1 TPM4 MINK1 EIF4G2 HLA-A CD28 SLC43A3 ILF2 ABI3 H2AZ2 RPS2 ARHGAP30 ABI1 PDCD10 SKP1 VPS35 IQGAP2 PALM2AKAP2 RPL11 SMPDL3B ADAM9 TNFRSF10B GPI PRPF40A ARPC1B TRA2A NOTCH1 MME HNRNPF MPP1 COPG1 RAN CD48 PKM SUB1 EHD1 RPLP2 AGRN RPLP0 S100A6 ALCAM PKP4 PAFAH1B2 PLPBP TLN1 GRB2 DDX39A STS UTRN ACOT7 ATP1B3 UBE2N TUBB ARL6IP5 NME1-NME2 CAPG GAPDH GPA33 FHL1 SNRNP70 TKTL1 HEBP1 RFC4 DDT PSMD11 FUS PURA PFKP INF2 CD81 SEC13 PSMC6 RAB8B DNPEP MSN FGA TARS1 VAMP2 HNRNPD C12orf57 YES1 SLC30A1 RPS17 PLXNA1 FSCN1 PRKDC RGN SLC38A5 PTK7 APEH RPS26 CHMP6 RBM39 PFN1 STX4 BRK1 CHP1 XPO5 PSME2 DCUN1D1 ITGB2 RDX RHOG RSU1 ACP1 RIC8A PSMD2 STOM TOP2B SLC3A2 CXADR STK39 EPB41 TARDBP IGSF3 CDC42 ERBIN ACTR3 NRAS CD55 ITGA6 ITGA3 CCNY TCP1 CSNK2A1 MATR3 CHORDC1 SRGAP2 RPS3A SDCBP2 DTX1 FN1 RPL22 SEPTIN1 FMNL1 BOLA2 ARPC2 TMED10 RAB3D GEMIN5 RTN4RL2 FKBP4 GSTP1 AGTRAP CEP192 NCKIPSD UBASH3A ARHGDIB GNG11 TAF7L SMG7 ARHGEF2 H4C1 MFGE8 MAPK1IP1L GLG1 SRP68 HYOU1 RPL3 MCM6 CAPZB GDI2 ACTA1 CLEC4A PPP1CB EIF5 RASAL3 HNRNPM DBNL EFNB2 B2M PTPRF RAP1B ANLN NAP1L1 WDR82 PI4KA ADAM10 NCKAP1L LDHB NCKAP1 IMPA1 PCYT1B SLC2A1 DDX3X CROCC DOCK2 EWSR1 YWHAH EXOC4 CHMP5 SRSF7 TSPAN7 LDLR BSG EIF5B NDRG3 KIDINS220 EXOC2 VANGL1 PELP1 ITGB6 SELL ASNS TIMP1 PARVB PSMD14 ATL3 AIMP2 ANXA5 SCAMP1 MAP4K4 PRKACB PACSIN3 AURKB THBS4 C12orf75 STXBP3 PSMD13 NOP56 PABPC4 WDR20 EIF5AL1 GOLGA7 NUCLEOLIN TNFRSF1A TRAT1 EIF4A1 LAMC1 CDC123 RASA2 CCT3 RAB11A RHOA H3C15 AASDHPPT PFDN5 TPRN CHD4 NAP1L4 M6PR MOB1B RAB1B RAG2 RAP1GDS1 RPL6 COL1A1 ARPC1A SSRP1 MDH1 RPS9 PARD3 RAB1A PAICS YWHAQ DDX1 CD53 EIF4G1 MDN1 SERBP1 ABRACL TUBA3C PTPRA CXCR4 TMEM109 SCRIB RPL28 PTP4A2 PDHA2 IGLL1 GCN1 ATP1B1 ACTBL2 PDIA6 AHCYL2 KIF5B LAMP1 PELI2 IL2RG SNRPN RAB8A ANK1 LNPEP SLC44A1 CHMP4B MAPRE2 IPO5 ITGA5 TNFAIP8 HNRNPH1 TWF1 STX6 DCTPP1 RAB14 LGALS1 CHST11 LMNB1 EIF2S1 SLC19A1 CHMP1A CACYBP RPL9 HNRNPR AIMP1 ZFP36L1 TSC22D4 GNG5 CAPNS1 PSMA1 DEUP1 CLIC4 RNF149 SFPQ VARS1 GNAQ TGFBR1 GAR1 PRKAR1A RP2 SRSF1 EFTUD2 NRXN1 SUPT16H SRSF2 MCM3 AP2M1 INCENP ACSL4 PGD CD5 EFR3A ADGB AARS1 PDCD6 CLIC1 SCAMP3 HNRNPH3 CD2AP H3C1 ARPC4 DAB1 GNAI3 DDX19A LAMP2 DDX17 EFNB1 LYPLA1 TCP11L2 LCK TKT MYH10 DHX15 GRWD1 AHCY FERMT2 SVIP FLNA FIS1 TUBB4B VPS28 GNB2 DIP2B ABCC1 TSPAN4 ECPAS PDCD6IP NHERF2 NIBAN2 NEDD4L ALDOC DYNC1H1 ACACA EIF3M RPL24 DNAJC13 ATIC PPP2R1A HNRNPA1 SLA BANF1 FAM168B RAD23B PTMA S100A10 ICAM3 GP1BB USP5 TNIK POLR2H IQGAP1 HSPA4 MCM4 ITGA4 CIB1 CALR VCL CTNNB1 LGALS9 JAM3 PRMT5 WDR1 EPB41L2 TOR3A IFITM2 SPTBN1 ARF6 PSMA5 LDHA SYNGR2 PLXNB2 GNAI2 ITGB7 CD99 RPS3 KRT6B RAB22A MASP1 NUDT5 PREP MTNAP1 NARS1 SRSF11 MBLAC2 TRIM23 TPM3 PGLS SLC2A14 TGFB1 ITCH MITD1 NSF CLTC CORO1C ARPC5L GOT1 PTPRC AP2B1 RPL4 HSPG2 DSTN PARP1 EEF1D TMC6 KIF20A RPSA JUP HSPA5 TUBB8 RAC2 KPNA2 CYFIP1 CDK5 RRM1 PDZD11 PSAT1 YWHAE SLC7A1 RPS27 RAB21 ATP1A1 TGFB1I1 HNRNPA3 F2RL3 DMBT1 RASA1 RPL19 DDX5 STIP1 PRDX1 RAP2A AP2A1 CHMP4A HNRNPK ATP6V1A BUB3 NPEPPS PSAP YARS1 HNRNPU VPS37A ITK RPS27A TRIM25 AP2A2 WARS1 MACROH2A1 DNAJB1 NECTIN1 PSMC3 VPS37C DNM2 CD244 CORO1A RAB27B SNRNP200 IMPDH2 SERINC5 BAG2 DEK CYRIB PLEK GNB4 CNDP2 ESD NSUN2 PSMD10 PRKCB GNA15 SRRM2 RASA3 RPL5 ABI2 SRSF3 U2SURP VPS25 H2AC20 CDC37 EIF3C CNP RPL7A NTN1 MARCKSL1 RAP2C SYNCRIP PGK1 HSP90AB1 ACTR2 UBASH3B TBC1D15 TNFRSF8 DDAH1 LIMD1 CAND1 CAPN6 GNL1 UBE2D2 SDF4 RO60 ARF5 CCT8 CD37
